Paper: PMC9849141 (part 4 of 4)
Source: Rummagene, which extracts columns of genes from supplementary tables. Genes are given as human symbols even where the study used another organism, and not in the table's order.

Column: 41587_2022_1475_MOESM6_ESM.xlsx-4A_-_Tissue_specificity-Unnamed_49
Genes (2235): AAAS AARS1 AARS2 AATF ABCA1 ABCA3 ABCB10 ABCB6 ABCB7 ABCB8 ABCC1 ABCC2 ABCC3 ABCC4 ABCD3 ABCD4 ABCE1 ABCF1 ABCG2 ABHD12 ABHD13 ABHD2 ACAD10 ACAD9 ACADVL ACAT2 ACBD3 ACBD5 ACLY ACO1 ACOT2 ACOT7 ACOT9 ACSF2 ACSL3 ACSL4 ACTA1 ACVR1B ADAM10 ADAM15 ADAM17 ADAM9 ADCY3 ADCY9 ADGRG1 ADGRG6 ADH5 ADPGK AFG3L2 AGFG2 AGPAT3 AGPAT5 AGR2 AGRN AGTRAP AHCTF1 AHDC1 AIFM1 AIFM2 AIP AK3 AK4 AKAP1 AKAP10 AKAP8 AKAP9 AKR1B1 AKR1C1 AKR1C2 AKT1 ALAS1 ALDH18A1 ALDH1A1 ALDH1B1 ALDH1L2 ALDH2 ALDH3A2 ALDH3B1 ALDH7A1 ALDOA ALG1 ALG11 ALG3 ALG9 ALPK2 ALYREF AMFR AMIGO2 AMOTL1 ANAPC4 ANAPC5 ANAPC7 ANGEL1 ANKLE2 ANKRD27 ANKRD46 ANO10 ANO6 ANO8 ANTXR1 AP1B1 AP1M1 AP2A1 AP2M1 AP2S1 AP3M1 AP4M1 AP4S1 APAF1 APBB1 APBB2 APC APEX1 APLP2 APMAP APOL2 APP APPL1 APPL2 AQR ARCN1 ARF1 ARF4 ARF5 ARF6 ARFGAP2 ARFGAP3 ARFGEF1 ARFGEF2 ARFIP2 ARFRP1 ARHGAP1 ARHGAP39 ARHGDIA ARID1A ARID1B ARID2 ARID4B ARL1 ARL6IP5 ARL8B ARMC10 ARMCX3 ARPC1A ARPC1B ARPC4 ARSD ARSL ASAH1 ASH1L ASIC1 ASMTL ASNS ASPH ASRGL1 ATAD1 ATAD2 ATAD5 ATF6 ATF6B ATG9A ATL1 ATL2 ATL3 ATP13A1 ATP13A3 ATP1A1 ATP1B1 ATP1B3 ATP2A2 ATP2B1 ATP2B4 ATP2C1 ATP5F1A ATP5F1B ATP5F1C ATP5PD ATP6AP1 ATP6AP2 ATP6V0A1 ATP6V1F ATP7A ATP9A ATPAF1 ATR ATRN ATRX AUP1 AVEN AXL B2M B4GALNT1 B4GALT1 B4GALT4 B4GAT1 BAG2 BAMBI BASP1 BAZ1B BAZ2A BAZ2B BCAP29 BCAP31 BCKDHA BCL2L13 BCS1L BEGAIN BET1 BET1L BFAR BHLHE40 BICC1 BLM BLTP3A BLVRB BLZF1 BMP1 BMP2K BMPR2 BMS1 BNIP1 BNIP2 BOLA2 BOP1 BPNT2 BRAP BRCA2 BRIX1 BST1 BUB3 BUD13 C1QBP C1S C2CD2 C2CD2L C2CD3 C5 C5orf15 CA12 CA8 CACNA2D1 CACTIN CACYBP CAD CALCOCO1 CALR CALU CAMLG CAMSAP1 CANT1 CANX CAP2 CAPN2 CAPN7 CARD6 CARM1 CARS2 CASTOR2 CAVIN1 CAVIN2 CBX8 CC2D2A CCDC138 CCDC14 CCDC186 CCDC22 CCDC47 CCDC71L CCP110 CCPG1 CD109 CD151 CD44 CD47 CD99 CDC16 CDC42 CDC42EP4 CDC50A CDCA3 CDCA5 CDH2 CDIPT CDK13 CDK5RAP1 CDK5RAP2 CDK5RAP3 CDK9 CDKAL1 CDR2 CDR2L CDS2 CDYL CEBPZ CELF1 CELSR1 CEMIP2 CENPH CEP131 CEP135 CEP250 CEP72 CEP78 CEP89 CEP95 CERCAM CERS2 CES1 CFAP20 CGN CGRRF1 CHAF1A CHAF1B CHD1 CHD6 CHD8 CHD9 CHID1 CHML CHP1 CHPF2 CHRAC1 CHST10 CHST14 CHUK CISD1 CISD2 CKAP4 CLASRP CLCC1 CLCN7 CLEC16A CLGN CLINT1 CLN3 CLN5 CLN6 CLN8 CLPTM1 CLPTM1L CLPX CLSPN CLSTN1 CLTC CLU CLUH CNKSR2 CNNM1 CNNM2 CNNM3 CNNM4 CNP CNPY3 CNPY4 CNST CNTN1 CNTNAP1 CNTNAP3 COCH COG2 COG3 COG4 COIL COL12A1 COL18A1 COL4A2 COL5A2 COLGALT1 COMT COPA COPB1 COPB2 COPG1 COPG2 COQ3 COQ8B CORO1B COTL1 COX15 COX20 COX5B CPD CPNE1 CPNE3 CPNE8 CPPED1 CPS1 CPSF1 CPSF2 CPT1A CRAT CRELD1 CRELD2 CRIM1 CRTAP CS CSGALNACT1 CTDNEP1 CTDSP2 CTSA CTSB CTSC CTSD CTSF CTSL CTSS CUEDC1 CUL1 CUL2 CXADR CXCL5 CYB5A CYB5B CYB5R1 CYBA CYCS CYP1B1 CYP24A1 CYP2S1 CYP4F11 CYP4F12 CYP4V2 CYP51A1 DAB2 DAB2IP DAD1 DAG1 DAGLB DAPK1 DAPK3 DARS1 DARS2 DBT DCAF13 DCBLD2 DCLRE1A DDB1 DDB2 DDOST DDRGK1 DDX10 DDX17 DDX18 DDX19A DDX20 DDX21 DDX23 DDX24 DDX27 DDX31 DDX39A DDX39B DDX41 DDX47 DDX50 DDX55 DDX60L DECR1 DEGS1 DENND10 DENND1A DENND5B DENND6A DERL1 DERL2 DGKE DHCR24 DHCR7 DHFR2 DHRS3 DHRS7 DHRS7B DHTKD1 DHX30 DHX32 DHX37 DHX57 DHX8 DHX9 DICER1 DIMT1 DIP2B DIS3 DKC1 DLAT DLD DLST DMWD DMXL1 DNAJA1 DNAJA3 DNAJB1 DNAJB12 DNAJB14 DNAJB4 DNAJC1 DNAJC10 DNAJC11 DNAJC16 DNAJC21 DNAJC3 DNAJC7 DNASE2 DNM1 DNM2 DOCK6 DOLPP1 DPP9 DPY19L1 DRG1 DSTN DYNC1I2 DYNLL1 DYRK1A E2F8 EARS2 EBAG9 EBNA1BP2 EBP ECD ECE1 ECH1 ECHS1 ECI2 EDEM1 EDEM2 EDEM3 EEF1A1 EEF1A2 EEF1G EFR3A EFTUD2 EGFR EHMT1 EI24 EIF2AK2 EIF2AK3 EIF2AK4 EIF2S1 EIF2S3 EIF3A EIF3B EIF3G EIF3L EIF4A1 EIF4A3 EIF4ENIF1 EIF5B EIF6 ELAC2 ELAVL1 ELOA ELOVL1 ELOVL5 ELP1 ELP3 EMC1 EMC2 EMC3 EMC4 EMC7 EMC8 EMD EME1 EMG1 EML2 EMSY ENO1 ENTPD6 ENTREP3 EPB41L4B EPHA2 EPHB2 EPHX1 EPN2 EPS15 ERAL1 ERAP1 ERBB2 ERC1 ERGIC1 ERGIC2 ERGIC3 ERLEC1 ERLIN1 ERLIN2 ERMP1 ERN1 ERO1A ERO1B ERP29 ERP44 ESF1 ESPL1 ESYT1 ESYT2 ETFA EXD2 EXO1 EXOC3 EXOC6B EXT1 EXT2 F2RL1 FA2H FADS1 FADS2 FAF2 FAM120A FAM120C FAM135A FAM171A1 FAM171A2 FAM177A1 FAM219A FAM3C FAM91A1 FAR1 FASTKD2 FASTKD4 FASTKD5 FAT1 FBL FBXL4 FBXO17 FBXO22 FBXO30 FBXW11 FDXR FEM1B FERMT1 FGA FGB FH FHIP2A FHL1 FKBP10 FKBP15 FKBP3 FKBP4 FKBP7 FKBP8 FKBP9 FLII FLOT1 FLOT2 FLVCR1 FMNL1 FMR1 FNDC3A FNDC3B FNIP1 FOXRED1 FSCN1 FSTL3 FTSJ3 FUCA2 FUNDC2 FURIN FXR1 FXR2 FZD2 FZD5 FZD6 G3BP1 G3BP2 GABRA5 GALC GALNS GALNT10 GALNT13 GALNT14 GALNT2 GALNT5 GALNT7 GANAB GAPDH GBA1 GBE1 GBF1 GCC1 GCC2 GCNT3 GDAP1 GDE1 GDI2 GFM1 GFRA1 GGA3 GGCT GGCX GGH GGT1 GGT7 GHDC GHITM GINM1 GJA1 GJC1 GLA GLB1 GLCE GLE1 GLG1 GLS GLUD1 GMEB1 GMEB2 GNAS GNL2 GNL3 GNPDA1 GNS GOLGA1 GOLGA2 GOLGA3 GOLGA4 GOLGA5 GOLT1B GON4L GOPC GORAB GORASP2 GOSR1 GOSR2 GOT2 GPAA1 GPAT3 GPAT4 GPC1 GPD2 GPHRA GPR107 GPR39 GPRC5A GPRC5B GPRC5C GPRIN1 GRAMD1A GRAMD1B GRN GRSF1 GSK3A GSK3B GSR GSTK1 GTF3C1 GTF3C2 GTPBP1 GTPBP10 GTPBP4 GULP1 GUSB H1-5 H2BC17 HACD1 HACD2 HACD3 HACL2 HADH HADHA HADHB HARS2 HAUS1 HCN2 HEATR1 HECTD1 HERC1 HERC4 HERPUD1 HEXA HEXB HFE HGD HGS HHIPL2 HIBCH HID1 HINT2 HIP1R HJURP HK1 HKDC1 HLA-A HLA-B HLA-C HM13 HMGCR HMGCS1 HMOX1 HMOX2 HNRNPA3 HNRNPC HNRNPL HNRNPLL HOOK3 HPGD HSD17B10 HSD17B11 HSD17B12 HSD17B4 HSDL1 HSDL2 HSP90B1 HSPA13 HSPA1A HSPA2 HSPA4 HSPA4L HSPA5 HSPA6 HSPA8 HSPA9 HSPD1 HTATIP2 HUWE1 HYOU1 IBTK ICE1 ICMT IDE IDH2 IDH3B IFFO2 IFITM10 IFNGR1 IFT20 IFT74 IGF1R IGF2BP1 IGF2BP3 IGF2R IGFBP2 IGFBP4 IGSF3 IKBIP IL6ST IMMT IMP3 IMPA1 IMPA2 IMPDH2 INAVA INCENP INHBB INTS14 INTS2 INTS7 IP6K1 IPO11 IPO4 IPO8 IPO9 IQCE IREB2 IRF2BPL ISCU ISOC1 ITFG1 ITGA2 ITGA3 ITGA6 ITGAV ITGB1 ITGB4 ITGB5 ITM2B ITM2C ITPR1 ITPR2 ITPR3 ITPRIP ITSN2 JAG1 JAGN1 JAK1 KARS1 KBTBD2 KCNN4 KCTD9 KDELR1 KDM1A KDM5A KDM5D KDSR KGD4 KIAA0319L KIAA0753 KIAA1549 KIDINS220 KIF11 KIF13B KIF18B KIF21A KIFC1 KIRREL1 KLC2 KLHDC7A KNL1 KNOP1 KPNB1 KPRP KTN1 KYNU L1CAM L3HYPDH L3MBTL3 LACTB LAMA3 LAMA5 LAMB1 LAMB2 LAMC1 LAMC2 LAP3 LAPTM4A LARP4B LARP7 LAS1L LATS2 LBR LCLAT1 LDAF1 LDHA LDHB LDLRAP1 LEMD3 LETM1 LGALS3BP LGR4 LIAT1 LIFR LLGL2 LMAN1 LMAN2L LMF2 LMNA LMNB1 LMNB2 LNPEP LNPK LONP1 LOXL2 LPCAT1 LPCAT2 LPCAT3 LPCAT4 LPGAT1 LPIN3 LRBA LRCH4 LRIG3 LRP10 LRP4 LRP5 LRP6 LRP8 LRPAP1 LRPPRC LRRC59 LRRC8A LRRC8D LRRC8E LRWD1 LSG1 LSM14A LSM14B LTA4H LTAP1 LTBP1 LTBP3 LYRM7 LYSMD4 M6PR MACO1 MAGED1 MAGT1 MAN2A1 MAN2B1 MAN2C1 MANBA MANF MAP2K3 MARCHF5 MARCHF6 MARCKSL1 MARF1 MARK2 MARK3 MARVELD2 MATN2 MATN3 MAVS MBOAT7 MBTPS1 MCAM MCCC1 MCCC2 MCL1 MCM10 MCM3 MCM3AP MCM4 MCM5 MCM7 MCM8 MCU MDC1 MDH1 MDH2 ME1 ME2 MED12 MED13 MED13L MEIOC MELTF MEPCE MESD MET MFF MFGE8 MFN1 MFN2 MGA MGAT2 MGAT5 MGME1 MGRN1 MGST1 MGST3 MIA3 MICAL2 MICAL3 MID1 MIGA1 MINPP1 MKI67 MKS1 MLEC MMGT1 MMUT MOGS MON2 MOSPD2 MPC2 MPDU1 MPHOSPH10 MPZL1 MRC2 MRM3 MRPL16 MRPL19 MRPL24 MRPL3 MRPL37 MRPL44 MRPL45 MRPL48 MRPL58 MRPS17 MRPS2 MRPS22 MRPS23 MRPS24 MRPS28 MRPS30 MRPS35 MRPS5 MRPS9 MSMO1 MSRA MTA3 MTARC2 MTCH1 MTCL1 MTCL2 MTDH MTFP1 MTFR1 MTFR1L MTFR2 MTHFD1 MTHFD1L MTIF2 MTMR6 MTNAP1 MTR MTRF1 MTX3 MUC5AC MXRA7 MYADM MYBBP1A MYCBP2 MYDGF MYG1 MYH11 MYO19 MYO1C MYO5A MYOF MYRF NAA25 NADK2 NAGLU NARS1 NAT10 NAT9 NAV2 NAV3 NBAS NBEA NBEAL1 NBPF1 NBPF10 NCAPD2 NCEH1 NCLN NCOA4 NDC1 NDFIP1 NDST1 NDUFA10 NDUFA11 NDUFA6 NDUFA9 NDUFAF2 NDUFAF4 NDUFAF5 NDUFB9 NDUFS1 NDUFS2 NDUFS3 NDUFV2 NDUFV3 NECTIN3 NEDD1 NEMF NEMP1 NENF NEO1 NETO2 NF1 NFIL3 NFKB1 NFRKB NFX1 NFXL1 NHERF1 NHERF2 NHLRC2 NIPAL4 NIPBL NKRF NLE1 NLN NMD3 NME4 NNT NOA1 NOC3L NOL10 NOL6 NOL8 NOL9 NOLC1 NOP14 NOP2 NOP53 NOP56 NOTCH2 NOTCH3 NPAT NPC1 NPC2 NPEPPS NPLOC4 NPM1 NPTN NPTX1 NQO1 NRCAM NRDC NRIP1 NRP1 NRP2 NSD1 NSD2 NSDHL NSMCE3 NSUN2 NT5C NT5DC2 NT5E NTN4 NUCB1 NUCB2 NUDCD1 NUMA1 NUMB NUMBL NUP155 NUP160 NUP188 NUP210 NUP35 NUP37 NUP42 NUP54 NUP58 NUP62 NUP93 NUP98 NUS1 NVL NXF1 NXPE3 OAT OCIAD1 OCLN ODF2L ODR4 OFD1 OGDH OLFML2A OPA1 ORMDL1 ORMDL2 OS9 OSBP OSBPL11 OSBPL8 OSBPL9 OSMR OTUD4 OXA1L OXR1 P3H1 P3H2 P3H3 P3H4 P4HA1 P4HA2 P4HA3 P4HB PA2G4 PAAF1 PACSIN2 PAFAH1B1 PAIP1 PAK1IP1 PANX1 PAPPA PAPSS1 PARL PARN PARP16 PASK PBXIP1 PCCB PCDH9 PCDHA1 PCDHA12 PCDHA4 PCDHAC2 PCDHB13 PCDHB2 PCDHB3 PCDHB5 PCDHB6 PCDHB8 PCDHGB3 PCDHGB4 PCDHGB5 PCK2 PCNT PCNX1 PCNX3 PCOLCE2 PCSK6 PCYOX1 PDCD11 PDE12 PDE8A PDGFD PDHA1 PDHB PDIA3 PDIA4 PDIA5 PDIA6 PDK3 PDPR PDXDC1 PDXK PDZD8 PES1 PEX13 PEX19 PFAS PFDN5 PFKL PFKM PFKP PFN1 PFN2 PGAM2 PGAM5 PGAP1 PGRMC1 PGRMC2 PHACTR2 PHB1 PHB2 PHF14 PHF2 PHF3 PHF8 PHGDH PHLDB1 PHLDB2 PI4K2A PI4K2B PI4KB PIAS4 PIBF1 PICALM PIGB PIGG PIGN PIGO PIGU PIGW PIKFYVE PITPNM1 PITRM1 PJA2 PKD2 PKM PKMYT1 PKP3 PKP4 PLA2G4A PLAU PLBD1 PLBD2 PLD1 PLD3 PLD6 PLEKHA3 PLEKHA8 PLIN2 PLOD1 PLOD2 PLPP2 PLRG1 PLXNA1 PLXNB2 PMPCB PNP PNPLA6 PNPLA8 PNPT1 POFUT1 POFUT2 POGLUT1 POGLUT2 POGLUT3 POGZ POLA1 POLDIP2 POLDIP3 POLE POLG POLR1B POLR1E POLR2B POLR2C POLR3A POLRMT POM121 POM121C POMGNT1 PON2 POP1 POR PPA2 PPAN-P2RY11 PPFIA1 PPHLN1 PPIB PPIG PPIL2 PPM1B PPP1CC PPP1R9A PPP2R2A PPP6R1 PPWD1 PRAF2 PRCP PRDX3 PRDX4 PREB PREP PRKAR2A PRKCA PRKCD PRKCI PRKCQ PRKCSH PRKD2 PRKD3 PRKDC PRKRA PRMT1 PRMT3 PRMT5 PRMT9 PRORP PROS1 PRP4K PRPF19 PRPF6 PRPF8 PRR11 PRR14 PRR14L PRRC2A PRSS1 PRSS23 PRXL2A PSAP PSIP1 PSMA6 PSMB3 PSMB4 PSMB5 PSMB6 PSMB7 PSMC1 PSMC3 PSMC4 PSMD1 PSMD2 PSMD3 PSMD4 PSMD6 PSMD8 PSME4 PSMF1 PTBP3 PTCD3 PTDSS1 PTDSS2 PTGES PTGES3 PTGR1 PTPMT1 PTPN1 PTPN2 PTPRJ PTPRM PTPRS PTRH2 PUS1 PWP2 PYCR1 QARS1 QSOX2 R3HDM1 R3HDM2 RAB10 RAB11A RAB11B RAB12 RAB13 RAB14 RAB1A RAB1B RAB21 RAB27A RAB27B RAB29 RAB2A RAB32 RAB33B RAB34 RAB35 RAB3B RAB3D RAB3GAP1 RAB5C RAB6A RAB7A RAB8A RAB8B RABGEF1 RABL3 RAC1 RAC2 RACK1 RAD21 RAE1 RAI1 RALGAPA1 RALY RAN RANBP6 RAP1A RAP1GDS1 RAPGEF6 RARS2 RB1 RBBP4 RBBP7 RBBP9 RBM12B RBM19 RBM26 RBM28 RBM34 RBM47 RBMX RBSN RC3H1 RC3H2 RCC1 RCE1 RCN1 RCN2 RDH10 RDH11 RECQL RECQL5 REEP3 REEP4 REEP5 RER1 RETREG2 RETSAT REXO4 RFT1 RGPD1 RGPD3 RHBDD2 RHBDD3 RHBDF2 RHOA RHOC RHOG RHOT1 RHOT2 RIC1 RIC8B RINT1 RMDN2 RMP64 RNF10 RNF14 RNF149 RNF19A RNF213 RNF34 RNFT2 RNH1 RO60 ROBO1 ROR1 RP2 RPF2 RPL10 RPL10A RPL11 RPL12 RPL13 RPL13A RPL14 RPL15 RPL18 RPL18A RPL21 RPL22 RPL23 RPL23A RPL26 RPL27 RPL27A RPL28 RPL29 RPL3 RPL30 RPL32 RPL35A RPL36AL RPL37A RPL38 RPL4 RPL5 RPL6 RPL7 RPL7A RPL8 RPL9 RPN1 RPN2 RPP30 RPS10 RPS11 RPS12 RPS16 RPS20 RPS23 RPS24 RPS26 RPS27 RPS27A RPS27L RPS3 RPS3A RPS4X RPS4Y1 RPS4Y2 RPS6 RPS7 RPS8 RPS9 RPTOR RRAGB RRBP1 RRM1 RRP12 RRP1B RRP7A RRP9 RRS1 RSL1D1 RSL24D1 RSPRY1 RTCA RTN3 RTN4 RTTN RUNDC1 RUSC2 RUSF1 RXYLT1 S100A10 S1PR3 SACK1H SACM1L SACS SAMM50 SAP130 SAR1A SAR1B SARAF SASH1 SBNO2 SC5D SCAF1 SCAF11 SCAMP1 SCAMP2 SCAMP3 SCAMP4 SCAP SCARA3 SCARA5 SCARB1 SCD SCD5 SCFD1 SCN9A SCPEP1 SCYL1 SCYL3 SDC4 SDF4 SDHA SDHAF3 SDHB SEC11A SEC13 SEC22B SEC23A SEC23B SEC23IP SEC24A SEC24B SEC24C SEC24D SEC31A SEC61A1 SEC61B SEC62 SEC63 SECISBP2 SECISBP2L SEH1L SEL1L SELENOI SEMA3A SEMA3C SEMA4B SEMA4C SENP1 SENP2 SENP3 SERPINB1 SERPINB12 SERPINE1 SERPINE2 SERPINH1 SET SETD2 SETX SFRP1 SFT2D3 SFXN1 SFXN3 SFXN4 SGCB SGCD SGCE SGMS1 SGO2 SGPL1 SGSH SGTA SHB SHMT1 SHMT2 SIL1 SIPA1L2 SKAP2 SKIC2 SKIC3 SLC12A2 SLC12A4 SLC12A6 SLC12A7 SLC12A9 SLC15A4 SLC16A3 SLC16A4 SLC16A5 SLC19A1 SLC1A5 SLC20A1 SLC22A3 SLC25A1 SLC25A10 SLC25A11 SLC25A13 SLC25A15 SLC25A16 SLC25A17 SLC25A20 SLC25A3 SLC25A4 SLC25A5 SLC25A6 SLC26A11 SLC26A2 SLC27A2 SLC27A4 SLC29A1 SLC2A1 SLC2A3 SLC2A6 SLC30A1 SLC30A5 SLC30A6 SLC30A7 SLC33A1 SLC35A2 SLC35B1 SLC35B2 SLC35E1 SLC35F2 SLC35F5 SLC35F6 SLC35G2 SLC35H1 SLC37A4 SLC38A1 SLC38A10 SLC38A12 SLC38A2 SLC39A10 SLC39A11 SLC39A14 SLC41A2 SLC44A1 SLC47A1 SLC4A2 SLC4A7 SLC52A2 SLC5A3 SLC5A6 SLC61A1 SLC6A6 SLC6A8 SLC75A1 SLC7A1 SLC7A11 SLC7A5 SLC7A6 SLC9A1 SLC9A6 SLC9A7 SLC9A8 SLCO3A1 SLIT3 SLITRK5 SLTM SLX9 SMAD3 SMAP1 SMAP2 SMARCA5 SMC1A SMC4 SMCHD1 SMOC1 SMPD2 SMPD4 SMU1 SMYD4 SNAP47 SND1 SNRPD1 SNX12 SNX14 SNX17 SNX19 SNX2 SNX3 SNX7 SOAT1 SOCS6 SORD SPA17 SPATA20 SPATS2 SPATS2L SPCS2 SPCS3 SPECC1L SPEN SPG11 SPG21 SPICE1 SPINT2 SPNS1 SPRY4 SPRYD4 SPTLC1 SPTY2D1 SQLE SQSTM1 SRC SREBF1 SREBF2 SRP14 SRP72 SRPK2 SRPRA SRPRB SRSF6 SSR1 SSR3 SSR4 SSX2IP ST13 ST3GAL5 ST6GAL2 ST8SIA4 STARD3 STARD3NL STAU2 STBD1 STEAP3 STIM1 STIM2 STOM STOML1 STRA6 STRIP2 STT3A STT3B STUB1 STX10 STX18 STX4 STX5 STX6 STX7 STX8 STXBP2 STXBP3 SUCLA2 SUCLG2 SUCO SUGT1 SULF2 SUMF1 SUMF2 SUN1 SUN2 SUPT16H SUPT3H SUPV3L1 SURF4 SURF6 SYNE2 SYNPO2 SYVN1 TACC1 TACO1 TAP1 TAP2 TAPBP TAPT1 TASOR TBC1D10A TBC1D22A TBC1D23 TBC1D24 TBC1D9B TBK1 TBL2 TBL3 TBR1 TCAF1 TCERG1 TCIRG1 TCP1 TCP11L1 TCTN3 TDRKH TEAD1 TECR TEFM TEX2 TEX264 TFB2M TFPI TFPI2 TFRC TGFB1 TGFB2 TGFBI TGOLN2 THBS1 THEM6 THSD4 THSD7A TIMM23 TIMM29 TIMM44 TIMM50 TIMMDC1 TIMP2 TLCD1 TLCD4 TLR6 TM7SF3 TM9SF1 TM9SF2 TM9SF3 TM9SF4 TMC7 TMCC1 TMCO1 TMCO4 TMED2 TMED3 TMED8 TMEM106B TMEM109 TMEM115 TMEM131 TMEM131L TMEM132A TMEM14C TMEM156 TMEM160 TMEM161A TMEM165 TMEM201 TMEM205 TMEM209 TMEM214 TMEM230 TMEM237 TMEM245 TMEM259 TMEM33 TMEM35B TMEM38B TMEM41B TMEM59 TMEM63B TMEM68 TMEM70 TMEM87A TMEM87B TMEM9 TMEM98 TMEM9B TMF1 TMPO TMT1B TMTC3 TMX1 TMX2 TNFAIP2 TNFRSF10A TNPO2 TOB1 TOGARAM1 TOMM20 TOMM22 TOMM40 TOMM5 TOMM70 TOP2A TOP2B TOP3B TOPBP1 TOR1A TOR1AIP1 TOR1AIP2 TOR1B TOR4A TP53I11 TPCN1 TRABD TRAF2 TRAF3IP2 TRAK2 TRAM1 TRAP1 TRAPPC8 TRIM13 TRIM16 TRIM26 TRIM37 TRIM5 TRIM56 TRIM59 TRIP11 TRMT10C TRMT2B TRMT61B TRPA1 TRPM4 TRPM7 TSFM TSPO TSPYL5 TSR1 TTC13 TTC14 TTC17 TTC27 TTC31 TTC4 TTC7A TTI1 TUBGCP2 TUFM TUT4 TUT7 TWSG1 TXNDC12 TXNDC5 TXNL1 TYW1 TYW1B UBA1 UBA52 UBA6 UBAC2 UBE2J1 UBE2O UBE2Z UBL4A UBN2 UBR3 UBR4 UBR5 UBTF UBXN4 UBXN8 UCHL1 UGDH UGGT1 UGGT2 UGP2 UNC93B1 UPF1 UPK1B UPK3BL1 UPP1 UQCRC2 UQCRFS1 USE1 USO1 USP10 USP11 USP14 USP19 USP25 USP30 USP32 USP33 USP34 USP36 USP39 USP54 UTP14A UTP15 UTP20 UTP25 UTP4 VAC14 VAMP3 VAMP7 VAMP8 VANGL1 VANGL2 VAPA VAPB VARS2 VAT1 VDAC2 VDAC3 VEZT VKORC1L1 VLDLR VMA12 VMA21 VMA22 VMP1 VPS13A VPS13B VPS16 VPS26A VPS33B VPS35 VPS36 VPS39 VPS45 VPS54 VRK2 VSTM2L VTI1B VWA8 WDR1 WDR11 WDR12 WDR18 WDR3 WDR35 WDR4 WDR41 WDR43 WDR44 WDR45B WDR5 WDR55 WDR62 WDR7 WDR72 WDR75 WFS1 WIZ WNT7B WRAP73 WWOX XPC XPO1 XPR1 XYLT2 YARS1 YES1 YIF1A YIF1B YIPF3 YIPF4 YIPF5 YIPF6 YKT6 YME1L1 YTHDF1 YTHDF3 YWHAZ ZBED5 ZBTB11 ZBTB12 ZC3H18 ZCCHC3 ZDHHC13 ZDHHC20 ZDHHC3 ZDHHC5 ZDHHC6 ZDHHC7 ZDHHC9 ZFC3H1 ZFP1 ZFP36L2 ZFPL1 ZFYVE27 ZFYVE9 ZGRF1 ZMPSTE24 ZMYM3 ZMYND8 ZNF106 ZNF112 ZNF280C ZNF280D ZNF292 ZNF317 ZNF460 ZNF507 ZNF592 ZNF629 ZNF644 ZNG1E

Column: 41587_2022_1475_MOESM6_ESM.xlsx-4A_-_Tissue_specificity-Unnamed_50
Genes (2242): AAAS AARS1 AARS2 AATF ABCA1 ABCA3 ABCB10 ABCB6 ABCB7 ABCB8 ABCC1 ABCC2 ABCC3 ABCC4 ABCD3 ABCD4 ABCE1 ABCF1 ABCG2 ABHD12 ABHD13 ABHD2 ACAD10 ACAD9 ACADVL ACAT2 ACBD3 ACBD5 ACLY ACO1 ACOT2 ACOT7 ACOT9 ACSF2 ACSL3 ACSL4 ACTA1 ACVR1B ADAM10 ADAM15 ADAM17 ADAM9 ADCY3 ADCY9 ADGRG1 ADGRG6 ADH5 ADPGK AFG3L2 AGFG2 AGPAT3 AGPAT5 AGR2 AGRN AGTRAP AHCTF1 AHDC1 AIFM1 AIFM2 AIP AK3 AK4 AKAP1 AKAP10 AKAP8 AKAP9 AKR1B1 AKR1C1 AKR1C2 AKT1 ALAS1 ALDH18A1 ALDH1A1 ALDH1B1 ALDH1L2 ALDH2 ALDH3A2 ALDH3B1 ALDH7A1 ALDOA ALG1 ALG11 ALG3 ALG9 ALPK2 ALYREF AMFR AMIGO2 AMOTL1 ANAPC4 ANAPC5 ANAPC7 ANGEL1 ANKLE2 ANKRD27 ANKRD46 ANO10 ANO6 ANO8 ANTXR1 AP1B1 AP1M1 AP2A1 AP2M1 AP2S1 AP3M1 AP4M1 AP4S1 APAF1 APBB1 APBB2 APC APEX1 APLP2 APMAP APOL2 APP APPL1 APPL2 AQR ARCN1 ARF1 ARF4 ARF5 ARF6 ARFGAP2 ARFGAP3 ARFGEF1 ARFGEF2 ARFIP2 ARFRP1 ARHGAP1 ARHGAP39 ARHGDIA ARID1A ARID1B ARID2 ARID4B ARL1 ARL6IP5 ARL8B ARMC10 ARMCX3 ARPC1A ARPC1B ARPC4 ARSD ARSL ASAH1 ASH1L ASIC1 ASMTL ASNS ASPH ASRGL1 ATAD1 ATAD2 ATAD5 ATF6 ATF6B ATG9A ATL1 ATL2 ATL3 ATP13A1 ATP13A3 ATP1A1 ATP1B1 ATP1B3 ATP2A2 ATP2B1 ATP2B4 ATP2C1 ATP5F1A ATP5F1B ATP5F1C ATP5PD ATP6AP1 ATP6AP2 ATP6V0A1 ATP6V1F ATP7A ATP9A ATPAF1 ATR ATRN ATRX AUP1 AVEN AXL B2M B4GALNT1 B4GALT1 B4GALT4 B4GAT1 BAG2 BAMBI BASP1 BAZ1B BAZ2A BAZ2B BCAP29 BCAP31 BCKDHA BCL2L13 BCS1L BEGAIN BET1 BET1L BFAR BHLHE40 BICC1 BLM BLTP3A BLVRB BLZF1 BMP1 BMP2K BMPR2 BMS1 BNIP1 BNIP2 BOLA2 BOP1 BPNT2 BRAP BRCA2 BRIX1 BST1 BUB3 BUD13 C1QBP C1S C2CD2 C2CD2L C2CD3 C5 C5orf15 CA12 CA8 CACNA2D1 CACTIN CACYBP CAD CALCOCO1 CALR CALU CAMLG CAMSAP1 CANT1 CANX CAP2 CAPN2 CAPN7 CARD6 CARM1 CARS2 CASTOR2 CAVIN1 CAVIN2 CBX8 CC2D2A CCDC138 CCDC14 CCDC186 CCDC22 CCDC47 CCDC71L CCP110 CCPG1 CD109 CD151 CD44 CD47 CD99 CDC16 CDC42 CDC42EP4 CDC50A CDCA3 CDCA5 CDH2 CDIPT CDK13 CDK5RAP1 CDK5RAP2 CDK5RAP3 CDK9 CDKAL1 CDR2 CDR2L CDS2 CDYL CEBPZ CELF1 CELSR1 CEMIP2 CENPH CEP131 CEP135 CEP250 CEP72 CEP78 CEP89 CEP95 CERCAM CERS2 CES1 CFAP20 CGN CGRRF1 CHAF1A CHAF1B CHD1 CHD6 CHD8 CHD9 CHID1 CHML CHP1 CHPF2 CHRAC1 CHST10 CHST14 CHUK CISD1 CISD2 CKAP4 CLASRP CLCC1 CLCN7 CLEC16A CLGN CLINT1 CLN3 CLN5 CLN6 CLN8 CLPTM1 CLPTM1L CLPX CLSPN CLSTN1 CLTC CLU CLUH CNKSR2 CNNM1 CNNM2 CNNM3 CNNM4 CNP CNPY3 CNPY4 CNST CNTN1 CNTNAP1 CNTNAP3 COCH COG2 COG3 COG4 COIL COL12A1 COL18A1 COL4A2 COL5A2 COLGALT1 COMT COPA COPB1 COPB2 COPG1 COPG2 COQ3 COQ8B CORO1B COTL1 COX15 COX20 COX5B CPD CPNE1 CPNE3 CPNE8 CPPED1 CPS1 CPSF1 CPSF2 CPT1A CRAT CRELD1 CRELD2 CRIM1 CRTAP CS CSGALNACT1 CTDNEP1 CTDSP2 CTSA CTSB CTSC CTSD CTSF CTSL CTSS CUEDC1 CUL1 CUL2 CXADR CXCL5 CYB5A CYB5B CYB5R1 CYBA CYCS CYP1B1 CYP24A1 CYP2S1 CYP4F11 CYP4F12 CYP4V2 CYP51A1 DAB2 DAB2IP DAD1 DAG1 DAGLB DAPK1 DAPK3 DARS1 DARS2 DBT DCAF13 DCBLD2 DCLRE1A DDB1 DDB2 DDOST DDRGK1 DDX10 DDX17 DDX18 DDX19A DDX20 DDX21 DDX23 DDX24 DDX27 DDX31 DDX39A DDX39B DDX41 DDX47 DDX50 DDX55 DDX60L DECR1 DEGS1 DENND10 DENND1A DENND5B DENND6A DERL1 DERL2 DGKE DHCR24 DHCR7 DHFR2 DHRS3 DHRS7 DHRS7B DHTKD1 DHX30 DHX32 DHX37 DHX57 DHX8 DHX9 DICER1 DIMT1 DIP2B DIS3 DKC1 DLAT DLD DLST DMWD DMXL1 DNAJA1 DNAJA3 DNAJB1 DNAJB12 DNAJB14 DNAJB4 DNAJC1 DNAJC10 DNAJC11 DNAJC16 DNAJC21 DNAJC3 DNAJC7 DNASE2 DNM1 DNM2 DOCK6 DOLPP1 DPP9 DPY19L1 DRG1 DSTN DYNC1I2 DYNLL1 DYRK1A E2F8 EARS2 EBAG9 EBNA1BP2 EBP ECD ECE1 ECH1 ECHS1 ECI2 EDEM1 EDEM2 EDEM3 EEF1A1 EEF1A2 EEF1G EFR3A EFTUD2 EGFR EHMT1 EI24 EIF2AK2 EIF2AK3 EIF2AK4 EIF2S1 EIF2S3 EIF3A EIF3B EIF3G EIF3L EIF4A1 EIF4A3 EIF4ENIF1 EIF5B EIF6 ELAC2 ELAVL1 ELOA ELOVL1 ELOVL5 ELP1 ELP3 EMC1 EMC2 EMC3 EMC4 EMC7 EMC8 EMD EME1 EMG1 EML2 EMSY ENO1 ENTPD6 ENTREP3 EPB41L4B EPHA2 EPHB2 EPHX1 EPN2 EPS15 ERAL1 ERAP1 ERBB2 ERC1 ERGIC1 ERGIC2 ERGIC3 ERLEC1 ERLIN1 ERLIN2 ERMP1 ERN1 ERO1A ERO1B ERP29 ERP44 ESF1 ESPL1 ESYT1 ESYT2 ETFA EXD2 EXO1 EXOC3 EXOC6B EXT1 EXT2 F2RL1 FA2H FADS1 FADS2 FAF2 FAM120A FAM120C FAM135A FAM171A1 FAM171A2 FAM177A1 FAM219A FAM3C FAM91A1 FAR1 FASTKD2 FASTKD4 FASTKD5 FAT1 FBL FBXL4 FBXO17 FBXO22 FBXO30 FBXW11 FDXR FEM1B FERMT1 FGA FGB FH FHIP2A FHL1 FKBP10 FKBP15 FKBP3 FKBP4 FKBP7 FKBP8 FKBP9 FLII FLOT1 FLOT2 FLVCR1 FMNL1 FMR1 FNDC3A FNDC3B FNIP1 FOXRED1 FSCN1 FSTL3 FTSJ3 FUCA2 FUNDC2 FURIN FXR1 FXR2 FZD2 FZD5 FZD6 G3BP1 G3BP2 GABRA5 GALC GALNS GALNT10 GALNT13 GALNT14 GALNT2 GALNT5 GALNT7 GANAB GAPDH GBA1 GBE1 GBF1 GCC1 GCC2 GCNT3 GDAP1 GDE1 GDI2 GFM1 GFRA1 GGA3 GGCT GGCX GGH GGT1 GGT7 GHDC GHITM GINM1 GJA1 GJC1 GLA GLB1 GLCE GLE1 GLG1 GLS GLUD1 GMEB1 GMEB2 GNAS GNL2 GNL3 GNPDA1 GNS GOLGA1 GOLGA2 GOLGA3 GOLGA4 GOLGA5 GOLT1B GON4L GOPC GORAB GORASP2 GOSR1 GOSR2 GOT2 GPAA1 GPAT3 GPAT4 GPC1 GPD2 GPHRA GPR107 GPR39 GPRC5A GPRC5B GPRC5C GPRIN1 GRAMD1A GRAMD1B GRN GRSF1 GSK3A GSK3B GSR GSTK1 GTF3C1 GTF3C2 GTPBP1 GTPBP10 GTPBP4 GULP1 GUSB H1-5 H2BC17 HACD1 HACD2 HACD3 HACL2 HADH HADHA HADHB HARS2 HAUS1 HCN2 HEATR1 HECTD1 HERC1 HERC4 HERPUD1 HEXA HEXB HFE HGD HGS HHIPL2 HIBCH HID1 HINT2 HIP1R HJURP HK1 HKDC1 HLA-A HLA-B HLA-C HM13 HMGCR HMGCS1 HMOX1 HMOX2 HNRNPA3 HNRNPC HNRNPL HNRNPLL HOOK3 HPGD HSD17B10 HSD17B11 HSD17B12 HSD17B4 HSDL1 HSDL2 HSP90B1 HSPA13 HSPA1A HSPA2 HSPA4 HSPA4L HSPA5 HSPA6 HSPA8 HSPA9 HSPD1 HTATIP2 HUWE1 HYOU1 IBTK ICE1 ICMT IDE IDH2 IDH3B IFFO2 IFITM10 IFNGR1 IFT20 IFT74 IGF1R IGF2BP1 IGF2BP3 IGF2R IGFBP2 IGFBP4 IGSF3 IKBIP IL6ST IMMT IMP3 IMPA1 IMPA2 IMPDH2 INAVA INCENP INHBB INTS14 INTS2 INTS7 IP6K1 IPO11 IPO4 IPO8 IPO9 IQCE IREB2 IRF2BPL ISCU ISOC1 ITFG1 ITGA2 ITGA3 ITGA6 ITGAV ITGB1 ITGB4 ITGB5 ITM2B ITM2C ITPR1 ITPR2 ITPR3 ITPRIP ITSN2 JAG1 JAGN1 JAK1 KARS1 KBTBD2 KCNN4 KCTD9 KDELR1 KDM1A KDM5A KDM5D KDSR KGD4 KIAA0319L KIAA0753 KIAA1549 KIDINS220 KIF11 KIF13B KIF18B KIF21A KIFC1 KIRREL1 KLC2 KLHDC7A KNL1 KNOP1 KPNB1 KPRP KTN1 KYNU L1CAM L3HYPDH L3MBTL3 LACTB LAMA3 LAMA5 LAMB1 LAMB2 LAMC1 LAMC2 LAP3 LAPTM4A LARP4B LARP7 LAS1L LATS2 LBR LCLAT1 LDAF1 LDHA LDHB LDLRAP1 LEMD3 LETM1 LGALS3BP LGR4 LIAT1 LIFR LLGL2 LMAN1 LMAN2L LMF2 LMNA LMNB1 LMNB2 LNPEP LNPK LONP1 LOXL2 LPCAT1 LPCAT2 LPCAT3 LPCAT4 LPGAT1 LPIN3 LRBA LRCH4 LRIG3 LRP10 LRP4 LRP5 LRP6 LRP8 LRPAP1 LRPPRC LRRC59 LRRC8A LRRC8D LRRC8E LRWD1 LSG1 LSM14A LSM14B LTA4H LTAP1 LTBP1 LTBP3 LYRM7 LYSMD4 M6PR MACO1 MAGED1 MAGT1 MAN2A1 MAN2B1 MAN2C1 MANBA MANF MAP2K3 MARCHF5 MARCHF6 MARCKSL1 MARF1 MARK2 MARK3 MARVELD2 MATN2 MATN3 MAVS MBOAT7 MBTPS1 MCAM MCCC1 MCCC2 MCL1 MCM10 MCM3 MCM3AP MCM4 MCM5 MCM7 MCM8 MCU MDC1 MDH1 MDH2 ME1 ME2 MED12 MED13 MED13L MEIOC MELTF MEPCE MESD MET MFF MFGE8 MFN1 MFN2 MGA MGAT2 MGAT5 MGME1 MGRN1 MGST1 MGST3 MIA3 MICAL2 MICAL3 MID1 MIGA1 MINPP1 MKI67 MKS1 MLEC MMGT1 MMUT MOGS MON2 MOSPD2 MPC2 MPDU1 MPHOSPH10 MPZL1 MRC2 MRM3 MRPL16 MRPL19 MRPL24 MRPL3 MRPL37 MRPL44 MRPL45 MRPL48 MRPL58 MRPS17 MRPS2 MRPS22 MRPS23 MRPS24 MRPS28 MRPS30 MRPS35 MRPS5 MRPS9 MSMO1 MSRA MT-ATP6 MT-CYB MTA3 MTARC2 MTCH1 MTCL1 MTCL2 MTDH MTFP1 MTFR1 MTFR1L MTFR2 MTHFD1 MTHFD1L MTIF2 MTMR6 MTNAP1 MTR MTRF1 MTX3 MUC5AC MXRA7 MYADM MYBBP1A MYCBP2 MYDGF MYG1 MYH11 MYO19 MYO1C MYO5A MYOF MYRF NAA25 NADK2 NAGLU NARS1 NAT10 NAT9 NAV2 NAV3 NBAS NBEA NBEAL1 NBPF1 NBPF10 NCAPD2 NCEH1 NCLN NCOA4 NDC1 NDFIP1 NDST1 NDUFA10 NDUFA11 NDUFA6 NDUFA9 NDUFAF2 NDUFAF4 NDUFAF5 NDUFB9 NDUFS1 NDUFS2 NDUFS3 NDUFV2 NDUFV3 NECTIN3 NEDD1 NEMF NEMP1 NENF NEO1 NETO2 NF1 NFIL3 NFKB1 NFRKB NFX1 NFXL1 NHERF1 NHERF2 NHLRC2 NIPAL4 NIPBL NKRF NLE1 NLN NMD3 NME4 NNT NOA1 NOC3L NOL10 NOL6 NOL8 NOL9 NOLC1 NOMO2 NOP14 NOP2 NOP53 NOP56 NOTCH2 NOTCH3 NPAT NPC1 NPC2 NPEPPS NPLOC4 NPM1 NPTN NPTX1 NQO1 NRCAM NRDC NRIP1 NRP1 NRP2 NSD1 NSD2 NSDHL NSMCE3 NSUN2 NT5C NT5DC2 NT5E NTN4 NUCB1 NUCB2 NUDCD1 NUMA1 NUMB NUMBL NUP155 NUP160 NUP188 NUP210 NUP35 NUP37 NUP42 NUP54 NUP58 NUP62 NUP93 NUP98 NUS1 NVL NXF1 NXPE3 OAT OCIAD1 OCLN ODF2L ODR4 OFD1 OGDH OLFML2A OPA1 ORMDL1 ORMDL2 OS9 OSBP OSBPL11 OSBPL8 OSBPL9 OSMR OTUD4 OXA1L OXR1 P3H1 P3H2 P3H3 P3H4 P4HA1 P4HA2 P4HA3 P4HB PA2G4 PAAF1 PACSIN2 PAFAH1B1 PAIP1 PAK1IP1 PANK4 PANX1 PAPPA PAPSS1 PARL PARN PARP16 PASK PBXIP1 PCCB PCDH9 PCDHA1 PCDHA12 PCDHA4 PCDHAC2 PCDHB13 PCDHB2 PCDHB3 PCDHB5 PCDHB6 PCDHB8 PCDHGB3 PCDHGB4 PCDHGB5 PCK2 PCNT PCNX1 PCNX3 PCOLCE2 PCSK6 PCYOX1 PDCD11 PDE12 PDE8A PDGFD PDHA1 PDHB PDIA3 PDIA4 PDIA5 PDIA6 PDK3 PDPR PDXDC1 PDXK PDZD8 PES1 PEX13 PEX19 PFAS PFDN5 PFKL PFKM PFKP PFN1 PFN2 PGAM2 PGAM5 PGAP1 PGRMC1 PGRMC2 PHACTR2 PHB1 PHB2 PHF14 PHF2 PHF3 PHF8 PHGDH PHLDB1 PHLDB2 PI4K2A PI4K2B PI4KB PIAS4 PIBF1 PICALM PIGB PIGG PIGN PIGO PIGU PIGW PIKFYVE PITPNM1 PITRM1 PJA2 PKD2 PKM PKMYT1 PKP3 PKP4 PLA2G4A PLAU PLBD1 PLBD2 PLD1 PLD3 PLD6 PLEKHA3 PLEKHA8 PLIN2 PLOD1 PLOD2 PLPP2 PLRG1 PLXNA1 PLXNB2 PMPCB PNP PNPLA6 PNPLA8 PNPT1 POFUT1 POFUT2 POGLUT1 POGLUT2 POGLUT3 POGZ POLA1 POLDIP2 POLDIP3 POLE POLG POLR1B POLR1E POLR2B POLR2C POLR3A POLRMT POM121 POM121C POMGNT1 PON2 POP1 POR PPA2 PPAN-P2RY11 PPFIA1 PPHLN1 PPIB PPIG PPIL2 PPM1B PPP1CC PPP1R9A PPP2R2A PPP6R1 PPWD1 PRAF2 PRCP PRDX3 PRDX4 PREB PREP PRKAR2A PRKCA PRKCD PRKCI PRKCQ PRKCSH PRKD2 PRKD3 PRKDC PRKRA PRMT1 PRMT3 PRMT5 PRMT9 PRORP PROS1 PRP4K PRPF19 PRPF6 PRPF8 PRR11 PRR14 PRR14L PRRC2A PRRC2B PRSS1 PRSS23 PRXL2A PSAP PSIP1 PSMA6 PSMB3 PSMB4 PSMB5 PSMB6 PSMB7 PSMC1 PSMC3 PSMC4 PSMD1 PSMD2 PSMD3 PSMD4 PSMD6 PSMD8 PSME4 PSMF1 PTBP3 PTCD3 PTDSS1 PTDSS2 PTGES PTGES3 PTGR1 PTPMT1 PTPN1 PTPN2 PTPRJ PTPRM PTPRS PTRH2 PUS1 PWP2 PYCR1 QARS1 QSOX2 R3HDM1 R3HDM2 RAB10 RAB11A RAB11B RAB12 RAB13 RAB14 RAB1A RAB1B RAB21 RAB27A RAB27B RAB29 RAB2A RAB32 RAB33B RAB34 RAB35 RAB3B RAB3D RAB3GAP1 RAB5C RAB6A RAB7A RAB8A RAB8B RABGEF1 RABL3 RAC1 RAC2 RACK1 RAD21 RAE1 RAI1 RALGAPA1 RALY RAN RANBP6 RAP1A RAP1GDS1 RAPGEF6 RARS2 RB1 RBBP4 RBBP7 RBBP9 RBM12B RBM19 RBM26 RBM28 RBM34 RBM47 RBMX RBSN RC3H1 RC3H2 RCC1 RCC2 RCE1 RCN1 RCN2 RDH10 RDH11 RECQL RECQL5 REEP3 REEP4 REEP5 RER1 RETREG2 RETSAT REXO4 RFT1 RGPD1 RGPD3 RHBDD2 RHBDD3 RHBDF2 RHOA RHOC RHOG RHOT1 RHOT2 RIC1 RIC8B RINT1 RMDN2 RMP64 RNF10 RNF14 RNF149 RNF19A RNF213 RNF34 RNFT2 RNH1 RO60 ROBO1 ROR1 RP2 RPF2 RPL10 RPL10A RPL11 RPL12 RPL13 RPL13A RPL14 RPL15 RPL18 RPL18A RPL21 RPL22 RPL23 RPL23A RPL26 RPL27 RPL27A RPL28 RPL29 RPL3 RPL30 RPL32 RPL35A RPL36AL RPL37A RPL38 RPL4 RPL5 RPL6 RPL7 RPL7A RPL8 RPL9 RPN1 RPN2 RPP30 RPS10 RPS11 RPS12 RPS16 RPS20 RPS23 RPS24 RPS26 RPS27 RPS27A RPS27L RPS3 RPS3A RPS4X RPS4Y1 RPS4Y2 RPS6 RPS7 RPS8 RPS9 RPTOR RRAGB RRBP1 RRM1 RRP12 RRP1B RRP7A RRP9 RRS1 RSL1D1 RSL24D1 RSPRY1 RTCA RTN3 RTN4 RTTN RUNDC1 RUSC2 RUSF1 RXYLT1 S100A10 S1PR3 SACK1H SACM1L SACS SAMM50 SAP130 SAR1A SAR1B SARAF SASH1 SBNO2 SC5D SCAF1 SCAF11 SCAMP1 SCAMP2 SCAMP3 SCAMP4 SCAP SCARA3 SCARA5 SCARB1 SCD SCD5 SCFD1 SCN9A SCPEP1 SCYL1 SCYL3 SDC4 SDF4 SDHA SDHAF3 SDHB SEC11A SEC13 SEC22B SEC23A SEC23B SEC23IP SEC24A SEC24B SEC24C SEC24D SEC31A SEC61A1 SEC61B SEC62 SEC63 SECISBP2 SECISBP2L SEH1L SEL1L SELENOI SEMA3A SEMA3C SEMA4B SEMA4C SENP1 SENP2 SENP3 SERPINB1 SERPINB12 SERPINE1 SERPINE2 SERPINH1 SET SETD2 SETX SFRP1 SFT2D3 SFXN1 SFXN3 SFXN4 SGCB SGCD SGCE SGMS1 SGO2 SGPL1 SGSH SGTA SHB SHMT1 SHMT2 SIL1 SIPA1L2 SKAP2 SKIC2 SKIC3 SLC12A2 SLC12A4 SLC12A6 SLC12A7 SLC12A9 SLC15A4 SLC16A1 SLC16A3 SLC16A4 SLC16A5 SLC19A1 SLC1A5 SLC20A1 SLC22A3 SLC25A1 SLC25A10 SLC25A11 SLC25A13 SLC25A15 SLC25A16 SLC25A17 SLC25A20 SLC25A3 SLC25A4 SLC25A5 SLC25A6 SLC26A11 SLC26A2 SLC27A2 SLC27A4 SLC29A1 SLC2A1 SLC2A3 SLC2A6 SLC30A1 SLC30A5 SLC30A6 SLC30A7 SLC33A1 SLC35A2 SLC35B1 SLC35B2 SLC35E1 SLC35F2 SLC35F5 SLC35F6 SLC35G2 SLC35H1 SLC37A4 SLC38A1 SLC38A10 SLC38A12 SLC38A2 SLC39A10 SLC39A11 SLC39A14 SLC41A2 SLC44A1 SLC47A1 SLC4A2 SLC4A7 SLC52A2 SLC5A3 SLC5A6 SLC61A1 SLC6A6 SLC6A8 SLC75A1 SLC7A1 SLC7A11 SLC7A5 SLC7A6 SLC9A1 SLC9A6 SLC9A7 SLC9A8 SLCO3A1 SLIT3 SLITRK5 SLTM SLX9 SMAD3 SMAP1 SMAP2 SMARCA5 SMC1A SMC4 SMCHD1 SMOC1 SMPD2 SMPD4 SMU1 SMYD4 SNAP47 SND1 SNRPD1 SNX12 SNX14 SNX17 SNX19 SNX2 SNX3 SNX7 SOAT1 SOCS6 SORD SPA17 SPATA20 SPATS2 SPATS2L SPCS2 SPCS3 SPECC1L SPEN SPG11 SPG21 SPICE1 SPINT2 SPNS1 SPRY4 SPRYD4 SPTLC1 SPTY2D1 SQLE SQSTM1 SRC SREBF1 SREBF2 SRP14 SRP72 SRPK2 SRPRA SRPRB SRSF6 SSR1 SSR3 SSR4 SSX2IP ST13 ST3GAL5 ST6GAL2 ST8SIA4 STARD3 STARD3NL STAU2 STBD1 STEAP3 STIM1 STIM2 STOM STOML1 STRA6 STRIP2 STT3A STT3B STUB1 STX10 STX18 STX4 STX5 STX6 STX7 STX8 STXBP2 STXBP3 SUCLA2 SUCLG2 SUCO SUGT1 SULF2 SUMF1 SUMF2 SUN1 SUN2 SUPT16H SUPT3H SUPV3L1 SURF4 SURF6 SYNE2 SYNPO2 SYVN1 TACC1 TACO1 TAP1 TAP2 TAPBP TAPT1 TASOR TBC1D10A TBC1D22A TBC1D23 TBC1D24 TBC1D9B TBK1 TBL2 TBL3 TBR1 TCAF1 TCERG1 TCIRG1 TCP1 TCP11L1 TCTN3 TDRKH TEAD1 TECR TEFM TEX2 TEX264 TFB2M TFPI TFPI2 TFRC TGFB1 TGFB2 TGFBI TGOLN2 THBS1 THEM6 THSD4 THSD7A TIMM23 TIMM29 TIMM44 TIMM50 TIMMDC1 TIMP2 TLCD1 TLCD4 TLR6 TM7SF3 TM9SF1 TM9SF2 TM9SF3 TM9SF4 TMC7 TMCC1 TMCO1 TMCO4 TMED2 TMED3 TMED8 TMEM106B TMEM109 TMEM115 TMEM131 TMEM131L TMEM132A TMEM14C TMEM156 TMEM160 TMEM161A TMEM165 TMEM201 TMEM205 TMEM209 TMEM214 TMEM230 TMEM237 TMEM245 TMEM259 TMEM33 TMEM35B TMEM38B TMEM41B TMEM59 TMEM63B TMEM68 TMEM70 TMEM87A TMEM87B TMEM9 TMEM98 TMEM9B TMF1 TMPO TMT1B TMTC3 TMX1 TMX2 TNFAIP2 TNFRSF10A TNPO2 TOB1 TOGARAM1 TOMM20 TOMM22 TOMM40 TOMM5 TOMM70 TOP2A TOP2B TOP3B TOPBP1 TOR1A TOR1AIP1 TOR1AIP2 TOR1B TOR4A TP53I11 TPCN1 TRABD TRAF2 TRAF3IP2 TRAK2 TRAM1 TRAP1 TRAPPC8 TRIM13 TRIM16 TRIM26 TRIM37 TRIM5 TRIM56 TRIM59 TRIP11 TRMT10C TRMT2B TRMT61B TRPA1 TRPM4 TRPM7 TSFM TSPO TSPYL5 TSR1 TTC13 TTC14 TTC17 TTC27 TTC31 TTC4 TTC7A TTI1 TUBGCP2 TUFM TUT4 TUT7 TWSG1 TXNDC12 TXNDC5 TXNL1 TYW1 TYW1B UBA1 UBA52 UBA6 UBAC2 UBE2J1 UBE2O UBE2Z UBL4A UBN2 UBR3 UBR4 UBR5 UBTF UBXN4 UBXN8 UCHL1 UGDH UGGT1 UGGT2 UGP2 UNC93B1 UPF1 UPK1B UPK3BL1 UPP1 UQCRC2 UQCRFS1 USE1 USO1 USP10 USP11 USP14 USP19 USP25 USP30 USP32 USP33 USP34 USP36 USP39 USP54 UTP14A UTP15 UTP20 UTP25 UTP4 VAC14 VAMP3 VAMP7 VAMP8 VANGL1 VANGL2 VAPA VAPB VARS2 VAT1 VDAC2 VDAC3 VEZT VKORC1L1 VLDLR VMA12 VMA21 VMA22 VMP1 VPS13A VPS13B VPS16 VPS26A VPS33B VPS35 VPS36 VPS39 VPS45 VPS54 VRK2 VSTM2L VTI1B VWA8 WDR1 WDR11 WDR12 WDR18 WDR3 WDR35 WDR4 WDR41 WDR43 WDR44 WDR45B WDR5 WDR55 WDR62 WDR7 WDR72 WDR75 WFS1 WIZ WNT7B WRAP73 WWOX XPC XPO1 XPR1 XYLT2 YARS1 YES1 YIF1A YIF1B YIPF3 YIPF4 YIPF5 YIPF6 YKT6 YME1L1 YTHDF1 YTHDF3 YWHAZ ZBED5 ZBTB11 ZBTB12 ZC3H18 ZCCHC3 ZDHHC13 ZDHHC20 ZDHHC3 ZDHHC5 ZDHHC6 ZDHHC7 ZDHHC9 ZFC3H1 ZFP1 ZFP36L2 ZFPL1 ZFYVE27 ZFYVE9 ZGRF1 ZMPSTE24 ZMYM3 ZMYND8 ZNF106 ZNF112 ZNF280C ZNF280D ZNF292 ZNF317 ZNF460 ZNF507 ZNF592 ZNF629 ZNF644 ZNG1E
